Paper: PMC12064474
Source: Rummagene, which extracts columns of genes from supplementary tables. Genes are given as human symbols even where the study used another organism, and not in the table's order.

Column: 10238_2025_1692_MOESM1_ESM.docx-0-Gene_symbol
Genes (127): AZU1 MCOLN3 C3 IL17A HIF1A TLR4 H2AX FGL2 P2RX1 S100A8 CDH1 CCDC25 PTGER2 MAPK14 CXCL2 PPARGC1A PADI4 KLF2 CAT F2RL2 IL36RN CLEC7A STAT3 S100A9 CTSC ORAI1 IL33 DECR1 ANXA1 LPAR3 PIK3CA H3C14 LDLR MPO PROCR CYBB DDIT4 HRG S1PR2 PINK1 PRTN3 TLR9 NOX4 CCL5 TLR7 TLR2 GSDMD NFIL3 FN1 MAPK7 IL33R MAPK3 SGK1 IRAK4 NFKB1 ENO1 CARD11 KDM6A TLR8 CFP C1QA CCL4 MMP9 SPP1 CCL2 CLEC4E CFB CXCL1 TNF VIM CTSG ACTB SIGLEC14 EPCAM SUCNR1 WASL ACKR3 S100A12 DEFA3 LAMP2 CD40LG SRC NLRP3 MAPK1 NFE2L2 CAMP MTOR RIPK3 IL5 TKT RIPK1 LYZ C3AR1 AKT1 ENTPD4 ELANE CFTR THBD ATG7 CCL3 HMGB1 ARPIN FCGR2B SYK ZEB1 PARVB CD44 PIK3CG DNASE1 MYD88 PF4 SELP C5AR1 CASP1 PKM CXCR4 HSPE1 MNDA TIMP1 CXCL8 ANXA2 TNFAIP3 CD177 ILK AGER AKT2 IRF1

Column: 10238_2025_1692_MOESM1_ESM.docx-0-Ensembl
Genes (133): NFE2L2 SPP1 ZEB1 MNDA CYBB ARPIN TLR4 DDIT4 NFKB1 CXCL1 FGL2 TWNK CCL5 RIPK1 ANXA1 SELP HSP90AA1 HRG C1QA TNF ACKR3 CXCL8 KDM6A PTGER2 CD177 H2AX PIK3CA VIM CCL2 IL33 NLRP3 DECR1 C3AR1 PROCR ENTPD4 AGER CASP1 S100A12 PRTN3 STAT3 ENO1 IL5 NOX4 FCGR2B LAMP2 PPARGC1A MTOR SYK LDLR MCOLN3 IL36RN TLR9 S100A9 CD40LG TLR7 IRAK4 CLEC4E CAMP HMGB1 DEFA3 TNFAIP3 ORAI1 AGTR2 CTSC MAPK14 F2RL2 THBD MAPK1 CTSG CFB AKT1 ANXA2 CFTR CCL3 IL17A CARD11 CXCL2 ELANE LTF SIGLEC14 ACTB PIK3CG MMP9 C3 SGK1 PADI4 NFIL3 EPCAM LYZ PF4 LPAR3 IRF1 SUCNR1 WASL ROS1 HSPE1 ILK TLR8 SRC CAT IL21 CLEC7A PKM C5AR1 PARVB AZU1 H3C14 CFP GSDMD MFN2 CD44 PINK1 HIF1A KLF2 S1PR2 P2RX1 TIMP1 MPO ATG7 TLR2 CCDC25 CCL4 DNM1L AKT2 S100A8 TKT IL33R RIPK3 FN1 CDH1 MAPK3 CXCR4 MYD88
